Source: Rummagene, which extracts columns of genes from supplementary tables. Genes are given as human symbols even where the study used another organism, and not in the table's order.

Genes (1551): GALNT14, ZCCHC10, H2AJ, LIG3, PHLPP1, PCF11, RAD9A, EGR2, UFD1, MIDEAS, ZNF829, NCAPG2, TBC1D5, RHBDL2, PMP22, SNRPC, ERCC3, NFIB, CCDC57, TDRKH, CPOX, ARHGAP22, PLPP5, PSMC5, TSLIG3C, HSD17B10, SOWAHC, PLPP1, AP5M1, TOMM40, UGT2B15, SPDEF, ZNF311, CCDC92, PIK3R3, HNRNPF, ALDH1B1, TACO1, RBM26, XPNPEP1, EPX, UQCRB, MCM5, SPINK4, ZNF559, PDK2, PBLD, ABCA4, TRAIP, SPATS2, MRPL38, WDR74, SLC25A34, SUMO3, C5, LASP1, SNRNP25, KLK10, DDX6, RMND5B, CYB561, MAGED1, LDHD, HARS2, NACC1, HBEGF, BTD, MAP3K20, PTPN11, MRPL16, PMVK, CINP, CCDC43, NXT2, TBCK, KIF12, VASH2, NEIL3, ABCC3, MTOR, CDHR5, GMPPB, ARMC6, POP5, MANBA, ANKRD34B, TM7SF2, POLDIP2, TIMM10, PNPO, GPAA1, COQ8B, C6orf120, OR14C36, SYVN1, SLC25A10, EFCAB5, EI24, RMC1, AMZ1, BRAT1, CIRBP, HERC3, GINS2, SNX18, AVPI1, CSRP2, PNRC2, MRPS17, FN1, ULK1, SMOC2, ECM2, EXOSC2, RBMS3, ROM1, SUOX, TGOLN2, TK1, PLPPR2, DUSP5, PTPRF, VRK2, ANO9, MED27, UHMK1, RAP1GAP2, KITLG, VCF1, FANCA, CYB5D1, STX7, PAQR4, ELF4, MTRES1, TRAFD1, ZMAT2, ECT2L, NDUFAF3, SLC60A1, ALAS1, C1orf35, AMIGO3, MRPL27, S100A14, FBXL12, GSG1L, DIP2C, PPFIBP2, SLC16A6, FUT9, COPS7A, DDX27, COPS7B, HSPA1A, NUP62CL, GPC3, CRIP2, PLA2G15, PABPC1L2B, SLC16A14, CEP70, NIPSNAP3A, PIR, ITIH4, HES6, TRIM67, ITGAE, PTPN1, VCP, PCDH1, TRAM1L1, CHRNA7, TMEM128, TSPAN31, IRF2BPL, ANKRD11, SCPEP1, TMX2, TENT4A, ZNF816-ZNF321P, CMC4, MKI67, ALDH3B2, EHF, PPP2R2D, MECOM, PARP16, SENP2, MANF, FOXP1, RBM8A, NME1, CHID1, IFNW1, ARHGDIA, MPZL2, SMARCA4, GRPR, SLC61A1, ATRIP, KCNK1, SBDS, CSE1L, ZNF846, GATA2, CHFR, RRM2, MPC1, FAM217B, VMA22, ATG4A, TMEM63C, HSPA2, HELZ, ERG28, PHKG1, SSBP3, SMIM3, PTER, BUB1B, GPN3, MAMDC4, YBX2, MARCKS, ARMC5, TRAF4, ARC, NUP205, MOAP1, ATMIN, LPIN1, ERBB2, RTL10, MSMO1, TFAP2A, FAAP100, GDPD3, VRK3, AP1B1, PPT2, RPL39L, RINT1, STIL, RAB8A, ACOT8, GNAS, PPP1CC, PPIG, NUDT16, CEP112, SLC35B2, GAPDH, PHLDA1, SMPDL3B, CD164, CYB5A, DNAJC4, PRKCA, CD99L2, LMF2, SETMAR, EED, OCEL1, POLQ, HS6ST2, VPS26B, ATG4D, EIF2B5, KLRC4, KIAA1614, ING1, TAF1L, INO80C, PHLPP2, KIF18A, ZNF688, DPYD, COPS8, GPR137, NUDT15, ERLIN2, SKIC8, PRDX3, TOM1L2, RBSN, ASCC2, ZSCAN18, TIMP3, HNRNPC, C16orf95, PRIM2, DONSON, TPTE, CALM1, MB, CS, SUV39H1, DDX24, EVA1B, ZNF713, SLC25A33, SLC44A2, C16orf46, OR4M2, RBM45, ST6GALNAC4, STARD10, DNAJA4, PLCH1, CEP55, MCUB, TIPIN, SLC27A6, CHAF1B, GALNT6, FANCG, INTS5, CHCHD7, SF3B3, ZBTB43, CXCR4, ZNF697, ATAD3A, PTPRCAP, ABHD12, HSP90B1, PSMD6, CA4, SIN3A, TPK1, GMEB1, KBTBD2, HIP1, CDC6, SLITRK6, SPIDR, MSRB1, POLA2, UBL4A, MVD, RRM1, C8orf33, C2orf81, MARVELD3, SUPT4H1, GRAMD2B, PEX11G, TTF2, NDUFB2, XK, NDUFAF8, HEXD, UHRF1, COMMD1, KIF13B, KNOP1, C11orf68, CASP9, TTC12, SETD4, FTSJ3, CARM1, FOXRED1, LYPD1, MINDY1, IGFBP2, ZNF491, POLE3, TSPAN13, TCF25, CRELD2, CSMD2, NDUFB1, SSBP1, SP6, KRTAP11-1, CDKN2C, ACACA, PROM2, MKS1, RASSF7, TALDO1, SOX2, C2CD5, HPS5, TBX1, PRKAA1, KYAT3, SLC35D4, ATP2A3, TJP2, SH3RF1, RMDN3, RRP7A, RBMXL1, RSPH3, PLK2, C5orf24, SLC2A9, ATP1B1, ZGRF1, PRKAB1, RBBP4, TMEM119, SRRM1, CCNO, ELMO1, SOCS3, E2F2, TMEM243, UBE4A, PKM, TTC9C, COLGALT1, STX5, SLC41A1, SLC2A4RG, SERPINE3, LYPD3, NUP107, PCYOX1, EPHA4, IFT22, PPP1R11, EPCIP, ARMCX2, TRMT9B, COL6A6, PDCD2, AP1M1, RALB, FKBP9, LIN52, PSMD12, SCAMP3, CDC14A, ARMC9, PRR15L, SOX18, TLCD1, ADCY5, SUGT1, UTP14C, KRTAP5-11, KIFAP3, TYK2, TMEM201, MED26, DYNLT1, SQLE, ZNF142, DHX9, TMEM258, MBD4, PUS7L, TMEM161A, CGN, CCNA2, BIRC3, IVNS1ABP, POLE2, ENPP3, FAM50A, PIAS3, LRRC58, SLC20A2, SLC29A2, IFT27, SMAP2, SLC16A3, CIMIP2A, UTRN, DEK, PTP4A1, RND1, SELENON, CLCN6, NSFL1C, GABBR2, EAF1, APLP1, ARFGEF3, ARPC3, SH2D4A, SASS6, FCSK, DEDD, PCCA, MEN1, ZNF331, GLUD2, ATP6AP2, USP6, DDX28, TMEM141, MAD2L1, DMAP1, PRRT1, TRIM33, SUCLA2, PPP1R8, MCM9, MRPL18, GINS3, SYNGR2, ABITRAM, ZFYVE21, PDLIM5, STRAP, S1PR3, SIK1, S100A10, MANEA, CDKN3, MLST8, TOP2A, TMEM205, CHTF18, ABCB9, DHTKD1, PLAGL1, AKR7A2, SPAG4, SLC36A4, SLFN12, TP53RK, FKBP10, MVK, EHD3, H2BC9, BCS1L, SHPRH, TOB1, VASN, DPH7, ARHGAP33, ZNF493, PLOD3, ADAMTS19, SHCBP1, TFPI, PLEKHH2, NIT1, SDF4, GPER1, EMP1, POLD2, PSMB4, CENPW, FBLN1, APOBEC3D, CREB3L1, CNNM2, ERI3, CHTOP, SEMA6D, RBPMS, GABARAPL1, BCAS2, PLAAT4, ABHD3, GHITM, ZNF239, CHPF, RAB2B, TRIP12, SELENOP, PCSK7, PTP4A2, PTPN3, PBK, C17orf58, XRCC2, RNF43, LSM3, SMC1A, TLE2, TRMT10C, BAG3, SCARA3, LUC7L3, CCN1, CST7, ISOC1, LYSET, NDUFC2, PAX5, ZNF138, CAPZA2, XYLT2, TMEM143, TMEM50B, MAPK3, ARF3, CRYL1, TMPRSS2, RGS3, PAN2, RACGAP1, NEK2, CCNE2, BCAR3, ZNF266, PLEKHG4, KRT13, TUBB, PRICKLE2, USF2, DYNC1H1, FAM174A, GORAB, UBR7, JMJD6, FGFR4, TMED9, COMTD1, SLC2A10, SHROOM1, GGH, H2AZ1, IMP3, TRPM4, PAPSS1, ANAPC5, ADRM1, PAN3, TXNRD1, ENTPD2, CYP1B1, CENPN, BCAS1, SYTL2, ADPRHL1, CDCA5, ZC3H18, JTB, DHFR, SLC25A14, NENF, RRBP1, UBE2C, RAD54L, CDH1, ARMCX3, TUBA1B, NAA38, KIF20A, HECTD4, EDC4, HDHD2, CCNK, PLEKHA7, ANK1, DUSP1, ALDOC, TMED4, C9orf152, IFT80, ALG8, FN3KRP, CDKAL1, C2orf15, ZNF589, SCGB1D2, LONRF1, MYDGF, KCTD12, HAT1, FAM43A, GP6, PPP1R15B, AKAP1, COPG1, A2ML1, LARGE1, ECH1, HENMT1, IGDCC3, TKT, FZD4, DCPS, TMEM168, SLC6A8, PPIL3, GNB2, CDK5RAP3, NAA15, TMEM175, SLC9A1, ACSS1, COQ6, MST1R, RAD1, NUDT1, NFKBIZ, NSDHL, MLXIP, CDC25A, HAUS7, DNER, SLC9A2, PDHX, WDR45B, FAM111B, CAMK2G, ARHGEF11, ACOT4, CCDC125, NAA16, AAMP, DHDDS, COQ3, QSOX1, PIGW, TRIM71, RWDD1, BARX2, STK26, SERPINB6, STAT5A, CUX2, PHAX, NPHP4, CBX8, SLC35E3, MTERF4, NR4A2, POGLUT1, SYNJ2BP, GOLGA2, FAM110C, SLC35B3, SLC35A1, PGBD3, FAM89A, TEX15, TIMM10B, PEX7, PNPLA5, DSTN, RGS16, DLX2, DDX41, ACSM3, CTSH, ZNF700, ZNF23, VGF, ADCY3, SMG8, COX7A2, SEC23A, INTS11, TIMP2, FASTKD5, ICAM3, MOGS, CMTR2, DLX1, SSNA1, CARD6, EPHX4, HLA-DRB3, PLCXD1, SMAD6, RBM12B, ZNF761, ANKMY2, CDCA2, COIL, FADS2, DBNL, PPFIBP1, RUNDC1, TASL, CDK2AP2, ACTG1, S100A8, CCDC85C, TERF2IP, TENT5A, ARL6IP1, LRRC47, CBX5, SKA1, CLP1, VIPR1, GTSE1, HADH, RNF181, ANP32A, TRIM66, COMMD4, ARHGDIG, SLC4A8, ACER3, PRMT5, MATCAP1, TRIM59, ANKRD36, SPAG5, OR4E2, SUCLG1, HNRNPA2B1, MAN1B1, ZNF786, PRR15, VPS9D1, RSRP1, DLGAP5, INTS6L, CSTF2, ARHGAP1, STX2, PLEKHB1, PSMD4, GPR143, ANKRD26, GSR, EIF2B1, NCAPH2, FH, NT5DC2, NEUROD1, IPO8, EDEM3, SUZ12, ZCCHC14, TP53INP2, CANT1, MED20, PHTF1, MON1B, CAPN11, DDB1, EIF2B2, NUDT16L1, RBL2, FKBP2, CCDC137, PGRMC1, TCAF1, PHF6, EFCAB11, GNAI2, CFL1, POGLUT2, BMP3, RAD51AP1, GYS1, UBE4B, KIF3B, CDS1, ZNF346, CDH24, GALM, ALOX15B, SKIDA1, FA2H, CD9, SLC25A1, DDR1, PDAP1, DCTN6, PWP2, PCYOX1L, ERAL1, KDELR3, ANKRD55, PHLDA2, TMEM182, PCGF1, LSR, BARD1, HMGN3, MYO10, TMEM14B, BIK, CREB3L4, NOTCH3, GTF2H3, GALNT12, PAK2, PRPF4, CPSF6, BANP, TMEM47, C3orf52, TCP1, ZG16B, SQOR, RIPOR1, SLC25A20, H3-3B, COBLL1, ATP2C1, TBC1D16, PGD, IDH3A, INF2, CDK12, ZDHHC12, AP1S3, ZGPAT, MTNAP1, ORC1, NHERF1, SPTBN1, GNPTG, GOLM1, FAM111A, HSP90AA1, SLC35G2, ALDH6A1, SIVA1, SPIN4, ZNF689, NIPSNAP1, RPRD1B, PCNA, RBM19, MPP3, MAPK11, SMAD1, DCAKD, PIGF, SPCS1, TMPRSS13, PABIR2, DHCR7, LYPD6B, SERPINF2, DCLK1, PLXNB2, KIF14, OR1C1, NAA35, TMEM154, ARFIP1, LRRC26, CDK2AP1, BNIP1, TCIRG1, SLC5A3, CHEK1, EEIG2, KCTD11, HTRA1, LMNB2, CRNKL1, SERPINB9, CPT1A, KIAA0513, VMAC, NUF2, STYX, MARK3, NLRP8, WWP2, ZC3H7A, MNX1, PRR13, CDK2, GYG1, SLC66A3, KAT7, UGGT1, ABR, RAPGEF6, ING4, SOD1, THUMPD1, CENPV, DNAJC3, PLIN3, SYNM, CYREN, KPNA2, HNRNPUL2, IFI27L2, ASPH, FAM220A, CCDC159, CKS2, SDHAF2, KANK1, COQ5, EML3, MOK, WFS1, CBR1, SKP2, B4GALT7, RNF146, MFAP3L, NT5C3A, CAMSAP3, NMU, ARMCX6, ZNF652, C1QTNF9, HELQ, CYB5R4, CTSO, SEC61A2, TSC22D3, CCNYL1, CSDE1, IL9R, ZNF823, SH3PXD2A, SELENOK, CNOT8, SMARCA1, PRADC1, DHRS13, PAGR1, TSHB, NDOR1, FUCA1, FEN1, L1CAM, BPNT1, KAT2B, RBM11, PRXL2B, FADS1, CCDC93, EHD1, SRSF10, OST4, MARVELD2, ZSWIM8, TIMP1, ACP6, MAVS, ADRA2C, PAFAH2, TRPS1, GABARAPL2, SHMT1, CDCA3, SON, NECTIN4, RTL5, PTMA, FBP1, OVOL1, TENT5C, ELOA, GBE1, DAGLA, VAMP8, MCM10, SLC35E2B, DOC2A, GSTCD, FGGY, ADCY6, MED8, TXNIP, C6orf62, IMPDH1, PASK, FASN, TGFB3, ZNF223, GDAP1, RUSC1, LMCD1, SPACA3, BIRC5, TUBG1, PRKAR1A, RBMX2, NVL, DYNC2I2, NKTR, GRHL1, TRAPPC1, STC1, RIC8A, NAA25, PLD2, DCAF15, MCCC1, EIF3I, FOSB, ALAD, LNPEP, ARL17A, FHOD1, AHRR, WDR47, GAS2L1, KANK2, SCAI, ABCA12, KIF11, ATAT1, ANXA7, REM2, ATPSCKMT, ZC3H12A, PLK1, FANCI, GLTP, TIGD7, BAHCC1, BCKDHB, ACYP1, RAP2C, OSBPL7, ARHGAP17, ASF1B, DUSP4, ATP6V1B2, DNM1L, REEP6, UBE2N, IDI1, NR2F6, APAF1, EOGT, TUBGCP6, PRKAB2, DENND6A, FAM110A, MCM7, ANKRD39, KRT15, TMEM254, VCPKMT, ZNF92, AFDN, RP9, OAZ1, UEVLD, AAAS, PFN2, ELMO3, NOD1, PRDX4, LIPH, METTL26, PEX5L, PHF5A, SSRP1, CARMIL1, LRP8, SLC8A1, DYNLRB2, SDR42E1, SRPRA, HLTF, EFNB2, PRDX1, MTCL1, GORASP2, SNRPA1, BABAM2, CRABP2, ID1, DNAAF10, ARL4D, TARDBP, ANAPC7, TPD52L2, NDUFA12, DGCR8, TTC23, NODAL, LGALS1, NUTF2, DAD1, CEP15, KIF15, CAV2, NR4A1, AGMAT, RNASEH2A, ZNF701, MICA, PSMC6, BID, COBL, MTMR4, TECR, MLEC, BASP1, HIF1AN, GRHPR, METTL4, PSMB3, PDZD11, IPPK, ALKBH6, MDK, OVOL3, ZNF512B, TACC3, RIN2, GORASP1, ENAH, ARRDC4, RLN2, FDFT1, CDC42SE1, CYP51A1, ACO1, METTL27, PSD4, PI4KA, B3GAT3, VIM, PSMB10, ATP11B, ANG, TUSC3, SETD9, RAB42, APOO, RP2, SFMBT2, ATP8B1, FGF1, PRCC, OARD1, ST8SIA4, GAS1, ADGRB1, ACSL1, WASHC3, CREBRF, TSPOAP1, C19orf12, NRAS, HAUS8, MITD1, DHRS7B, CMC2, SLC39A8, KICS2, SHISA9, PTPN6, TMEM106C, ABHD15, NAIP, P2RY6, HSD3B7, RPS15, DNAL1, PCTP, CRAMP1, MED29, FOXA1, POU2AF3, MYO19, DMRTA1, ZMPSTE24, YIPF3, SWI5, UBAP1L, DUS1L, VEGFC, KCNJ11, ST3GAL1, SMUG1, NAP1L4, WDR25, BUD13, FLVCR1, ELL, ENTREP1, CRACD, EFEMP1, GON7, MED16, NQO1, EFR3B, ANLN, ZHX1, TCTN3, LARS2, FIP1L1, PALM3, TAF1, P4HTM, FAM86B2, CHKA, KLHL9, MDC1, IQSEC2, AP1M2, HINT2, AIMP1, MAP2K1, BUD31, RFC3, METTL18, DMXL2, DDB2, KEAP1, SIKE1, ALOX15, UBA52, PDE8A, SEC24D, PRDX5, TDRD5, MMUT, EME1, BCL9L, ADM, SKIC2, DHX34, RIPPLY3, RGS19, NMB, ZNF414, ARK2N, MTHFSD, SLC25A19, ORMDL3, CDT1, PSMD3, SLC39A1, PIGT, GALE, ACAT2, CHCHD1, NUBP2, ACLY, RBM4B, LSM5, KLHL27, FLII, SRD5A1, IRX3, ABCE1, EFCAB14, CDR2L, SLC38A10, ACHE, ABCB10, USP35, KLHDC8B, EXOSC6, DUSP19, BAG4, SRSF9, NEK7, FOXL2NB, RPP25, ING5, NID1, POLR3K, PSMC3IP, EIF4A3, EEIG1, ATP6AP1, DCXR, SERINC1, EVI5L, KCTD3, MELK, BUD23, HINFP, OXCT1, SNAPIN, UBFD1, GOLGA3, MRPL55, FAM234B, SEMA3F, SCRN2, BOLA1, SPATC1L, TMEM184A, RAB15, HARS1, ZWINT, USP37, CZIB, ESR2, PNMA2, COG3, SPATA2, ANOS1, DEFA1B, GAR1, TAF9B, CLSTN2, ADCY1, KIFC1, PLG, D2HGDH, COX17, CP, RAI2, ZNF804A, TMEM178B, HES1, CCN2, ZMAT1, PFAS, ESCO2, TRIM3, DAP, RND3, NUCB2, CALR, STARD13, CSAD, CDC23, ENC1, TADA2A, RASD1, OR8U1, SPATA20, CENPE, MAFB, KCNH6, TENT5B, E4F1, FN3K, CTNNA1, SLC2A4, URGCP, CCM2, ECHS1, ZNF675, IDNK, PLEKHM3, COMT, INSIG2, E2F8, CCDC167, ADI1, KNTC1, DUSP6, ZC3H4, DCLRE1B, ARHGEF26, SELL, MLLT1, PRMT3, ZNF718, FAM219B, P3H4, RAPGEF2, R3HCC1, RCBTB2, KCNK6, PPFIA4, CPNE4, MUL1, LYRM9, DIABLO, VAMP5, JPH3, SNCG, TNPO2, PITX1, PIN1, BRMS1, MLYCD, SSPN, MRPL20, PRDM14, BANF1, NIBAN2, USP25, MTF1, ARV1, SDF2L1, LDLR, KLHL22, HTR3B, TRA2A, MAP3K5, GRB14, CYTH3, NOCT, XPA, ATOH1, CNST, KCNS3, ZNF506, SLC11A2, IGFBP3, PIK3C2B, SF3B2, ZBTB7A, ZMIZ1, KRT19, VMP1, CTTN, MELTF, SKA3, PRKACA, PFKFB3, MRM2, ALG10B, SLX4, POLR3B, RPA3, PARP2, COA3, UPK3BL1, HADHB, NBPF4, TMEM14A, SNX7, PTGES3, SGIP1, CTU2, UBE3A, CCDC83, TMEM59, WRAP53, SAXO6, ZFP36L1, TAF4, GBF1, FFAR2, DARS2, MRPS14, ADPGK, ADIPOR2, GMNN, SMPD1, CALM3, GLO1, UBA1, CBX6, USP20, NARF, CACNG2, DDX23, PGAM5, SMG7, ELOVL1, DOCK5, AIRIM, MPDU1, RIOK1, CAPN13, PEX16, ACKR3
Column: bcr3588-S4.xlsx-supp1-Gene_Name
Caption: and identified 3,063 genes, of which 1,561 were expressed at higher levels (Additional file **4**)  Additional file 4Is a table listing the genes exhibiting higher expression (>2-fold) in TAMR cell lines versus MCF-7/S0.5. To avoid the influence of large variance in low-expressed genes, expression levels <10 tags have been binned to 10 tags  Click here for file

Paper: PMC4057522 (part 2 of 2)
